Paper: PMC5896245 (part 1 of 2)
Gene lists read by software from the paper's tables and supplementary files (Rummagene). Names were converted to human gene symbols, whatever the organism studied; row order is not kept.

Column: mmc2.xlsx-germline_variants-Unnamed_10
Caption: 2014, Jones et al., 2004, Miller et al., 2011. Genotyping of DFT1 and DFT2 (**Table S1**)  Table S1, Related to Figure 1
Genes (498): A1CF AADAC ABCA2 ABCA4 ABCC12 ABHD16B ACAD8 ACADS ACAN ACAP3 ACOT12 ACP3 ACP6 ADAMTS5 ADAMTS8 ADAT1 ADGRA2 ADGRB2 ADGRG6 ADGRL2 AIRE ANK2 ANK3 ANKS6 AP2A1 AP2A2 APAF1 APOA5 APOB AQP8 ARFGAP3 ARGLU1 ARHGAP40 ARHGEF17 ARHGEF40 ARID1A ARPC1A ATG16L2 ATP1A1 ATP7B ATP8A1 ATPSCKMT BAZ1B BCAR1 BCDIN3D BCL11B BCO1 BDP1 BICD2 BIRC6 BMS1 BRDT BTG2 BTNL9 C10orf71 C1orf198 C1orf87 C2CD3 C8A CACNA1F CACNA1I CACNA1S CACNA2D2 CAMSAP2 CAMTA2 CANT1 CAPN7 CARNS1 CBLN1 CCM2L CCT6A CDCA2 CDCP2 CDH8 CDKL3 CDT1 CELF4 CELSR1 CENPM CEP250 CEP57L1 CFAP57 CHD5 CHD7 CHD9 CHST3 CHST7 CKAP2 CLDN10 CLIP2 CLSTN1 CLU CMTM5 CNDP1 CNTN2 CNTNAP5 COL1A2 COL20A1 CORO1C CPA5 CPS1 CPSF1 CRB2 CSF1R CSMD2 CTH CTTNBP2NL CTU2 CUX2 CWC27 CXXC5 CYP24A1 DALRD3 DARS2 DBX2 DENND1A DES DFFB DHRS7B DMTF1 DNA2 DZIP1 EFCAB7 EHD3 EIF2B5 EIF4G1 EIF4G2 EIF5 ELF4 ENTHD1 EPHA2 EPHA8 ERBB3 ESCO1 ESCO2 ESPN EVC EXTL1 FANCB FANCD2 FANCE FAR2 FAT2 FBLN2 FBXL3 FDPS FETUB FFAR2 FHIP2B FLRT1 FN1 FOS FOXB1 FOXC1 FOXF1 FOXF2 FOXN1 FSD1L FZD5 GABBR1 GAREM2 GCN1 GDF10 GDF5 GHR GIPR GIT2 GNL1 GPBP1 GPR156 GPR6 GPT GRID2IP GRK5 GTF2H1 HAPLN3 HEG1 HGD HHIPL1 HIVEP1 HK3 HMOX2 HNRNPA2B1 HOXC9 HPS6 HSF4 ICE1 IFNAR2 IGSF11 IL17B IL20RB IL22RA2 INHBB IRX3 ITGA4 ITGAE ITGB1BP1 ITGB3BP ITPRIPL2 JAKMIP3 KAT6A KAZALD1 KCNA10 KCNJ3 KCTD19 KDM6B KDR KIAA1549L KIFC1 KIFC2 KLHDC4 KLHL26 KPLCE KYAT1 L3MBTL4 LAD1 LAMB1 LAMB2 LARP7 LARS1 LATS1 LCORL LCT LGI3 LRCH4 LRRCC1 LSG1 LUZP1 LZTS3 MAD1L1 MAFK MAGI1 MAML1 MAN2C1 MAP1A MAP2 MAP3K6 MAPK15 MAST2 MATK MCF2L2 MDH1B MED12 MED24 MED9 MFRP MFSD11 MGAT1 MICALL2 MITD1 MKNK2 MLC1 MLLT10 MLXIPL MMAB MMP15 MMP21 MMP24 MMP28 MORC2 MORN4 MPL MPO MROH6 MRPL11 MRPS26 MST1R MTDH MTPAP MVD MVK MYL5 MYO15A MYO18A MYO7B NAB1 NACC2 NAGLU NANOS2 NAPRT NAV2 NCAPG NCKAP5 NEBL NECTIN1 NFKBID NFU1 NIPAL1 NLN NLRP12 NOLC1 NPR2 NR0B2 NRF1 NRIP3 NRM NUFIP1 NUP88 NWD1 OGDHL OR1N2 OR4K1 OR4P4 OR51G1 OR51I2 OR51V1 OR52B2 OR56B4 OR5AN1 OR5D13 OR5J2 OR6F1 OR9K2 OTP P3H2 PAEP PAFAH2 PAMR1 PATJ PCDH17 PCDH7 PCNX3 PDE6B PDGFB PDYN PEX16 PHC2 PHF20L1 PHF24 PIK3C2B PINLYP PITPNM1 PKHD1L1 PLA2R1 PLCG2 PLEC PLEK2 PLEKHG1 PLEKHH3 PLOD3 PNO1 PNPLA6 PNRC2 POLA1 POLL POLR1D POMGNT2 PP2D1 PPARGC1B PPFIA4 PPL PROM2 PRR14 PRR35 PRR5L PSTPIP1 PTAFR PTGFRN PTPRG PTPRJ RAB11FIP1 RAB31 RABGGTA RAPGEF5 RBL1 RBM24 RBP3 RCC1L RET RGS3 RHNO1 RIMBP2 RND2 RNF183 RORC RPGRIP1L RPL7L1 RPS6KA5 RPS6KL1 RRP12 RRP15 RXYLT1 SAMD4A SAMD8 SCEL SCN3A SCN7A SDK1 SEC24B SEMA3F SERPINF1 SETD2 SF3B4 SGSM2 SHOC1 SIRT1 SKI SLC12A7 SLC14A2 SLC22A16 SLC22A3 SLC23A3 SLC25A20 SLC25A37 SLC29A2 SLC35D3 SLC37A2 SLC38A7 SLC39A13 SLC44A2 SLC66A1 SLC7A3 SLC9A5 SMPDL3B SMYD1 SNAP91 SOX10 SP4 SPINDOC SPINK5 SPON1 SPRED2 SPRTN SREBF2 SSH1 STAMBPL1 STARD9 STRA6 STRC SUPV3L1 SYNE2 SYNPO SYT9 SYTL2 TAF11 TAS1R1 TASP1 TBC1D8B TBC1D9B TBX18 TESK2 TET3 TG THAP4 TIE1 TIRAP TLL1 TLR2 TLR3 TMEM150A TMEM268 TMEM74 TMEM80 TMPRSS2 TMPRSS4 TMTC3 TP53RK TPRG1L TRIM15 TRIOBP TRMT44 TRPC4 TRPM6 TRPV1 TSC1 TSHZ3 TSPEAR TSPOAP1 TTC29 TULP1 TYK2 UBA7 UCKL1 UNC13D USP34 USPL1 VARS1 VEGFA VPS13D VWA1 VWA5A VWDE WDR62 WHRN WNK4 XKR7 YLPM1 YTHDC2 YWHAH ZC3H12D ZFHX2 ZFHX3 ZFYVE16 ZFYVE19 ZNF148 ZNF335 ZNF541 ZSCAN10

Column: mmc2.xlsx-germline_variants-Unnamed_22
Caption: 2014, Jones et al., 2004, Miller et al., 2011. Genotyping of DFT1 and DFT2 (**Table S1**)  Table S1, Related to Figure 1
Genes (499): A1CF AADAC ABCA2 ABCA4 ABCC12 ABHD16B ACAD8 ACADS ACAN ACAP3 ACOT12 ACP3 ACP6 ADAMTS5 ADAMTS8 ADAT1 ADGRA2 ADGRB2 ADGRG6 ADGRL2 AIRE ANK2 ANK3 ANKS6 AP2A1 AP2A2 APAF1 APOA5 APOB AQP8 ARFGAP3 ARGLU1 ARHGAP40 ARHGEF17 ARHGEF40 ARID1A ARPC1A ATG16L2 ATP1A1 ATP7B ATP8A1 ATPSCKMT BAZ1B BCAR1 BCDIN3D BCL11B BCO1 BDP1 BICD2 BIRC6 BMS1 BRDT BTG2 BTNL9 C10orf71 C1orf198 C1orf87 C2CD3 C8A CACNA1F CACNA1I CACNA1S CACNA2D2 CAMSAP2 CAMTA2 CANT1 CAPN7 CARNS1 CBLN1 CCM2L CCT6A CDCA2 CDCP2 CDH8 CDKL3 CDT1 CELF4 CELSR1 CENPM CEP250 CEP57L1 CFAP57 CHD5 CHD7 CHD9 CHST3 CHST7 CKAP2 CLDN10 CLIP2 CLSTN1 CLU CMTM5 CNDP1 CNTN2 CNTNAP5 COL1A2 COL20A1 CORO1C CPA5 CPS1 CPSF1 CRB2 CRYBG1 CSF1R CSMD2 CTH CTTNBP2NL CTU2 CUX2 CWC27 CXXC5 CYP24A1 DALRD3 DARS2 DBX2 DENND1A DES DFFB DHRS7B DMTF1 DNA2 DZIP1 EFCAB7 EHD3 EIF2B5 EIF4G1 EIF4G2 EIF5 ELF4 ENTHD1 EPHA2 EPHA8 ERBB3 ESCO1 ESCO2 ESPN EVC EXTL1 FANCB FANCD2 FANCE FAR2 FAT2 FBLN2 FBXL3 FDPS FETUB FFAR2 FHIP2B FLRT1 FN1 FOS FOXB1 FOXC1 FOXF1 FOXF2 FOXN1 FSD1L FZD5 GABBR1 GAREM2 GCN1 GDF10 GDF5 GHR GIPR GIT2 GNL1 GPBP1 GPR156 GPR6 GPT GRID2IP GRK5 GTF2H1 HAPLN3 HEG1 HGD HHIPL1 HIVEP1 HK3 HMOX2 HNRNPA2B1 HOXC9 HPS6 HSF4 ICE1 IFNAR2 IGSF11 IL17B IL20RB IL22RA2 INHBB IRX3 ITGA4 ITGAE ITGB1BP1 ITGB3BP ITPRIPL2 JAKMIP3 KAT6A KAZALD1 KCNA10 KCNJ3 KCTD19 KDM6B KDR KIAA1549L KIFC1 KIFC2 KLHDC4 KLHL26 KPLCE KYAT1 L3MBTL4 LAD1 LAMB1 LAMB2 LARP7 LARS1 LATS1 LCORL LCT LGI3 LRCH4 LRRCC1 LSG1 LUZP1 LZTS3 MAD1L1 MAFK MAGI1 MAML1 MAN2C1 MAP1A MAP2 MAP3K6 MAPK15 MAST2 MATK MCF2L2 MDH1B MED12 MED24 MED9 MFRP MFSD11 MGAT1 MICALL2 MITD1 MKNK2 MLC1 MLLT10 MLXIPL MMAB MMP15 MMP21 MMP24 MMP28 MORC2 MORN4 MPL MPO MROH6 MRPL11 MRPS26 MST1R MTDH MTPAP MVD MVK MYL5 MYO15A MYO18A MYO7B NAB1 NACC2 NAGLU NANOS2 NAPRT NAV2 NCAPG NCKAP5 NEBL NECTIN1 NFKBID NFU1 NIPAL1 NLN NLRP12 NOLC1 NPR2 NR0B2 NRF1 NRIP3 NRM NUFIP1 NUP88 NWD1 OGDHL OR1N2 OR4K1 OR4P4 OR51G1 OR51I2 OR51V1 OR52B2 OR56B4 OR5AN1 OR5D13 OR5J2 OR6F1 OR9K2 OTP P3H2 PAEP PAFAH2 PAMR1 PATJ PCDH17 PCDH7 PCNX3 PDE6B PDGFB PDYN PEX16 PHC2 PHF20L1 PHF24 PIK3C2B PINLYP PITPNM1 PKHD1L1 PLA2R1 PLCG2 PLEC PLEK2 PLEKHG1 PLEKHH3 PLOD3 PNO1 PNPLA6 PNRC2 POLA1 POLL POLR1D POMGNT2 PP2D1 PPARGC1B PPFIA4 PPL PROM2 PRR14 PRR35 PRR5L PSTPIP1 PTAFR PTGFRN PTPRG PTPRJ RAB11FIP1 RAB31 RABGGTA RAPGEF5 RBL1 RBM24 RBP3 RCC1L RET RGS3 RHNO1 RIMBP2 RND2 RNF183 RORC RPGRIP1L RPL7L1 RPS6KA5 RPS6KL1 RRP12 RRP15 RXYLT1 SAMD4A SAMD8 SCEL SCN3A SCN7A SDK1 SEC24B SEMA3F SERPINF1 SETD2 SF3B4 SGSM2 SHOC1 SIRT1 SKI SLC12A7 SLC14A2 SLC22A16 SLC22A3 SLC23A3 SLC25A20 SLC25A37 SLC29A2 SLC35D3 SLC37A2 SLC38A7 SLC39A13 SLC44A2 SLC66A1 SLC7A3 SLC9A5 SMPDL3B SMYD1 SNAP91 SOX10 SP4 SPINDOC SPINK5 SPON1 SPRED2 SPRTN SREBF2 SSH1 STAMBPL1 STARD9 STRA6 STRC SUPV3L1 SYNE2 SYNPO SYT9 SYTL2 TAF11 TAS1R1 TASP1 TBC1D8B TBC1D9B TBX18 TESK2 TET3 TG THAP4 TIE1 TIRAP TLL1 TLR2 TLR3 TMEM150A TMEM268 TMEM74 TMEM80 TMPRSS2 TMPRSS4 TMTC3 TP53RK TPRG1L TRIM15 TRIOBP TRMT44 TRPC4 TRPM6 TRPV1 TSC1 TSHZ3 TSPEAR TSPOAP1 TTC29 TULP1 TYK2 UBA7 UCKL1 UNC13D USP34 USPL1 VARS1 VEGFA VPS13D VWA1 VWA5A VWDE WDR62 WHRN WNK4 XKR7 YLPM1 YTHDC2 YWHAH ZC3H12D ZFHX2 ZFHX3 ZFYVE16 ZFYVE19 ZNF148 ZNF335 ZNF541 ZSCAN10

Column: mmc4.xlsx-COSMIC_summary-Table_S3_related_to_Figures_2_3_and_4; mmc4.xlsx-COSMIC_CNVs-Table_S3_related_to_Figures_2_3_and_4
Caption: See also Tables S2, **S3**  Table S3, Related to Figures 2, 3, and 4
Genes (582): ABI1 ABL1 ABL2 ACKR3 ACSL3 ACSL6 ACVR1 AFDN AFF1 AFF3 AFF4 AKAP9 AKT1 AKT2 ALDH2 ALK AMER1 APC AR ARHGAP26 ARHGEF12 ARID1A ARID1B ARID2 ARNT ASPSCR1 ASXL1 ATF1 ATIC ATM ATP1A1 ATP2B3 ATR ATRX AXIN1 AXIN2 B2M BAP1 BCL10 BCL11A BCL11B BCL2 BCL3 BCL6 BCL7A BCL9 BCOR BCR BIRC3 BLM BMPR1A BRAF BRCA1 BRCA2 BRD3 BRD4 BRIP1 BTG1 BUB1B CACNA1D CALR CAMTA1 CANT1 CARD11 CARS1 CASP8 CBFA2T3 CBFB CBL CBLB CBLC CCDC6 CCNB1IP1 CCND1 CCND2 CCND3 CCNE1 CD274 CD74 CD79A CD79B CDC73 CDH1 CDH11 CDK12 CDK4 CDK6 CDKN1B CDKN2A CDKN2C CDX2 CEBPA CEP43 CEP89 CHCHD7 CHD4 CHEK2 CHIC2 CHN1 CIC CIITA CLIP1 CLP1 CLTC CLTCL1 CNBP CNOT3 CNTRL COL1A1 COL2A1 COX6C CREB1 CREB3L1 CREB3L2 CREBBP CRLF2 CRTC1 CRTC3 CSF3R CTCF CTNNB1 CUX1 CXCR4 CYLD DAXX DCTN1 DDB2 DDIT3 DDX10 DDX5 DDX6 DEK DICER1 DNAJB1 DNM2 DNMT3A EBF1 ECT2L EGFR EIF3E EIF4A2 ELF4 ELK4 ELL ELN EML4 EP300 EPS15 ERBB2 ERBB3 ERBB4 ERC1 ERCC2 ERCC3 ERCC4 ERCC5 ERG ESR1 ETNK1 ETV1 ETV4 ETV5 ETV6 EWSR1 EXT1 EXT2 EZH2 EZR FAM131B FANCA FANCC FANCD2 FANCE FANCF FANCG FAS FAT1 FAT4 FBXO11 FBXW7 FCGR2B FCRL4 FEV FGFR1 FGFR2 FGFR3 FGFR4 FH FHIT FIP1L1 FLCN FLI1 FLT3 FLT4 FNBP1 FOXA1 FOXL1 FOXL2 FOXO1 FOXO3 FOXO4 FOXP1 FSTL3 FUBP1 FUS GAS7 GATA1 GATA2 GATA3 GMPS GNA11 GNAQ GNAS GOLGA5 GOPC GPC3 GPHN GRIN2A H3-3A H3-3B H3C2 H4C9 HERPUD1 HEY1 HIF1A HIP1 HLA-A HLF HMGA1 HMGA2 HNF1A HNRNPA2B1 HOOK3 HOXA11 HOXA13 HOXA9 HOXC11 HOXC13 HOXD11 HOXD13 HRAS HSP90AA1 HSP90AB1 IDH1 IDH2 IGH IGK IGL IKBKB IKZF1 IL2 IL21R IL6ST IL7R IRF4 ITK JAK1 JAK2 JAK3 JAZF1 JUN JUND KAT6A KAT6B KCNJ5 KDM5A KDM5C KDM6A KDR KDSR KIAA1549 KIF5B KIT KLF4 KLF6 KLK2 KMT2A KMT2C KMT2D KNL1 KRAS KTN1 LASP1 LCK LCP1 LEF1 LHFPL6 LIFR LMNA LMO1 LMO2 LPP LRIG3 LSM14A LYL1 LZTR1 MAF MAFB MALT1 MAML2 MAP2K1 MAP2K2 MAP2K4 MAP3K1 MAP3K13 MAX MDM2 MDM4 MECOM MED12 MEN1 MET MITF MLF1 MLH1 MLLT1 MLLT10 MLLT11 MLLT3 MLLT6 MN1 MNX1 MPL MRTFA MSH2 MSH6 MSI2 MSN MTCP1 MTOR MUC1 MUTYH MYB MYC MYCL MYCN MYD88 MYH11 MYH9 MYO5A MYOD1 NAB2 NACA NBN NCKIPSD NCOA1 NCOA2 NCOA4 NCOR1 NCOR2 NDRG1 NF1 NFATC2 NFE2L2 NFIB NFKB2 NFKBIE NIN NKX2-1 NONO NOTCH1 NOTCH2 NPM1 NR4A3 NRAS NRG1 NSD1 NSD2 NSD3 NT5C2 NTRK1 NTRK3 NUMA1 NUP214 NUP98 NUTM1 NUTM2A NUTM2B OLIG2 OMD P2RY8 PAFAH1B2 PALB2 PATZ1 PAX3 PAX5 PAX7 PAX8 PBRM1 PBX1 PCM1 PCSK7 PDCD1LG2 PDE4DIP PDGFB PDGFRA PDGFRB PER1 PHF6 PHOX2B PICALM PIERCE2 PIK3CA PIK3R1 PIM1 PLAG1 PLCG1 PML PMS1 PMS2 POLE POT1 POU2AF1 POU5F1 PPARG PPFIBP1 PPP2R1A PPP6C PRCC PRDM1 PRDM16 PRF1 PRKACA PRKAR1A PRRX1 PSIP1 PTCH1 PTEN PTK6 PTPN11 PTPN13 PTPRB PTPRC PTPRK PWWP2A RABEP1 RAC1 RAD21 RAD51B RAF1 RALGDS RANBP17 RANBP2 RAP1GDS1 RARA RB1 RBM10 RBM15 RECQL4 REL RET RHOA RHOH RMI2 RNF213 RNF43 RPL10 RPL22 RPL5 RPN1 RSPO2 RSPO3 RUNX1 RUNX1T1 SBDS SDC4 SDHA SDHAF2 SDHB SDHC SDHD SEPTIN5 SEPTIN6 SEPTIN9 SET SETBP1 SETD2 SF3B1 SFPQ SH2B3 SH3GL1 SHTN1 SLC34A2 SLC45A3 SMAD2 SMAD3 SMAD4 SMARCA4 SMARCB1 SMARCD1 SMARCE1 SMO SND1 SOCS1 SOX2 SPECC1 SPEN SPOP SRGAP3 SRSF2 SRSF3 SS18 SS18L1 SSX1 SSX2 SSX4 STAG2 STAT3 STAT5B STAT6 STIL STK11 STRN SUFU SUZ12 SYK TAF15 TAL1 TAL2 TBL1XR1 TBX3 TCEA1 TCF12 TCF3 TCF7L2 TCL1A TENT5C TERT TET1 TET2 TFE3 TFEB TFG TFPT TFRC TGFBR2 THRAP3 TLX1 TLX3 TMPRSS2 TNFAIP3 TNFRSF14 TNFRSF17 TOP1 TP53 TPM3 TPM4 TPR TRAF7 TRIM24 TRIM27 TRIM33 TRIP11 TRRAP TSC1 TSC2 TSHR TTL U2AF1 UBR5 USP6 USP8 VHL VTI1A WAS WDCP WIF1 WRN WT1 WWTR1 XPA XPC XPO1 YWHAE ZBTB16 ZCCHC8 ZFHX3 ZMYM2 ZNF331 ZNF384 ZNF521 ZRSR2

Column: mmc4.xlsx-COSMIC_SNVs_indels-Table_S3_related_to_Figures_2_3_and_4
Caption: See also Tables S2, **S3**  Table S3, Related to Figures 2, 3, and 4
Genes (45): AFDN APC ARID1A ATP1A1 BCL11B BCR CANT1 CARS1 CCND1 CLIP1 CUX1 ELF4 ERBB3 FANCD2 FANCE FAT4 GMPS HNF1A HNRNPA2B1 KAT6A KDR LMO1 MED12 MLLT10 MPL NBN NF2 NIN PALB2 PAX8 PCM1 PDGFB PLCG1 PPP2R1A RET SETD2 SPECC1 STIL TBX3 TET2 TMPRSS2 TPR TSC1 WDCP ZFHX3

Column: mmc4.xlsx-COSMIC_SNVs_indels-Unnamed_25
Caption: See also Tables S2, **S3**  Table S3, Related to Figures 2, 3, and 4
Genes (41): AFDN ARID1A ATP1A1 BCL11B CANT1 CARS1 CLIP1 CUX1 ELF4 ERBB3 FANCD2 FANCE FAT4 GMPS HNF1A HNRNPA2B1 KAT6A KDR LMO1 MED12 MLLT10 MPL NBN NF2 PALB2 PAX8 PCM1 PDGFB PLCG1 PPP2R1A RET SETD2 SPECC1 STIL TBX3 TET2 TMPRSS2 TPR TSC1 WDCP ZFHX3

Column: mmc5.xlsx-hemizygous_LOF-Table_S4_related_to_Figures_2_and_4
Caption: See also Tables S2, S3, and **S4**  Table S4, Related to Figures 2 and 4
Genes (343): ABCA2 ABCC6 ABHD16B ACE2 ACO1 ACTC1 ADAM22 ADGRG2 AFG2B AJM1 AKAP17A ANAPC2 ANOS1 APEX1 AQR ARFGAP1 ARFRP1 ARHGAP6 ARRDC1 ARSD ARSF ARSH ARSL ARVCF ASB11 ASCC2 ASMT AVEN B2M BAHD1 BHLHE23 BIRC7 BMF BRD7 BUB1B C8G CA5B CAAP1 CAPN3 CASD1 CASP14 CASTOR1 CATSPER2 CCDC183 CCDC32 CCDC9B CCNB1IP1 CCNDBP1 CD40 CD99 CDAN1 CDIN1 CDKL5 CHAC1 CHP1 CHRNA4 CHST14 CIMIP2A CLCN4 CLIC3 CLPP CLTRN CMKLR1 CNTN4 COL20A1 COL9A3 CTDSPL2 CTPS2 CYSRT1 DIDO1 DISP2 DLL4 DNAJC5 DPH6 DPH7 DPP7 DUOX1 DUOX2 DUOXA1 DUOXA2 DUSP9 ECPAS EDF1 EEF1A2 EGFL6 EHD4 EHMT1 EIF2AK4 EIF3J ELAVL2 ELL3 EMC4 EMC7 ENTPD2 ENTPD8 EPB42 EXD1 EXD3 FANCB FBXW5 FMN1 FNDC11 FRMD5 FRMPD4 FSIP1 FUT7 GANC GATM GID8 GIPR GJD2 GLRA2 GMEB2 GOLM2 GORASP1 GPM6B GPR143 GPR176 GREM1 GRIN1 GRPR GYG2 HACL2 HCCS HELZ2 HSDL2 HUWE1 HYPK IL12RB1 INIP INO80 JMJD7 KCNN1 KCNQ2 KIAA1958 KNL1 LCMT2 LCN15 LCN8 LCNL1 LCOR LCORL LPCAT4 LRCOL1 LRRC26 LRRC57 LZTR1 MAMDC4 MAN1B1 MAP10 MAP1A MAPDA MAPKBP1 MBD1 MEIS2 MID1 MLLT1 MOSPD2 MRGBP MRPL41 MSL3 MTMR3 MTPN MXRA5 MYT1 NCAPG NDOR1 NDUFAF1 NELFB NHS NKAIN4 NOD1 NOP10 NOTCH3 NOXA1 NPBWR2 NPDC1 NPFF NRARP NSMF NTSR1 NUSAP1 OFD1 OIP5 OPHN1 OPRL1 OR11H4 OR11H6 OR1I1 OR4K1 OR4K13 OR4K14 OR4K15 OR4K2 OR4K5 OR4L1 OR4Q2 OR4Q3 OSBP2 OSGEP OXSR1 PALM2AKAP2 PARP2 PATL2 PAXX PCMTD2 PDGFA PDIA3 PDZD11 PHPT1 PIGA PIP4P1 PIR PLA2G4D PLA2G4F PLAA PLCB2 PNPLA7 PPA1 PPDPF PPEF1 PPIP5K1 PPP1R14D PPP1R16A PRKX PRPF6 PTBP3 PTGDS PTGR1 PTK6 PUDP RABL6 RAD51 RAI2 RASGRP1 RBBP7 REPS2 RFX2 RGS19 RMDN3 RNF208 RNF224 RPAP1 RPUSD2 RS1 RTEL1 RYR3 S100G SAMD10 SAPCD2 SCG5 SCML2 SCN11A SERINC4 SGCE SHF SHROOM2 SIN3A SLC12A6 SLC17A9 SLC1A6 SLC22A13 SLC22A14 SLC28A2 SLC2A4RG SLC30A4 SLC34A3 SLC46A2 SLC5A1 SLCO4A1 SNAP23 SNX30 SORD SOX18 SPG11 SPINT1 SPRED1 SPTBN5 SRMS SRP14 STMN3 STRC STS SUSD1 SYAP1 SYDE1 TAF4B TBL1Y TCEA2 TCEANC TCFL5 TCN2 TEKTL1 TEP1 TGM5 TGM7 THAP7 THBS1 TLR7 TLR8 TMCO5A TMEM203 TMEM62 TMEM87A TOPORS TOR4A TP53BP1 TPRN TRAF2 TRIM2 TRIM69 TSLIG3B TTBK2 TTC21A TTC28 TTC5 TUBB4B TUBGCP4 TXLNG TYRO3 UAP1L1 UBR1 UCKL1 UGCG UNC5D VEGFD VPS18 VPS39 WDCP WDR48 WDR76 XG XIRP1 XYLT1 YTHDF1 ZBED1 ZBTB46 ZFYVE19 ZGPAT ZMYND19 ZNF106 ZNF512B ZSCAN29

Column: mmc5.xlsx-hemizygous_LOF-Unnamed_3
Caption: See also Tables S2, S3, and **S4**  Table S4, Related to Figures 2 and 4
Genes (362): ABCA2 ABCC6 ABHD16B ACE2 ACO1 ACSM3 ACSM4 ACSM5 ACTC1 ADAM22 ADGRG2 AFG2B AJM1 AKAP17A ANAPC2 ANOS1 APEX1 AQR ARFGAP1 ARFRP1 ARHGAP26 ARHGAP6 ARRDC1 ARSD ARSF ARSH ARSL ARVCF ASB11 ASCC2 ASMT AVEN B2M BAHD1 BHLHE23 BIRC7 BMF BRD7 BUB1B C8G CA5B CAAP1 CAMK2A CAPN3 CASD1 CASP14 CASTOR1 CATSPER2 CCDC183 CCDC32 CCDC9B CCNB1IP1 CCNDBP1 CD40 CD99 CDAN1 CDIN1 CDK13 CDKL5 CHAC1 CHCHD2 CHP1 CHRNA4 CHST14 CIMIP2A CLCN4 CLIC3 CLPP CLTRN CMKLR1 COL20A1 COL9A3 CTDSPL2 CTPS2 CUL1 CYSRT1 DCUN1D3 DIDO1 DISP2 DLL4 DNAH3 DNAJC5 DPH6 DPH7 DPP7 DPYSL2 DUOX1 DUOX2 DUOXA1 DUOXA2 DUSP9 ECPAS EDF1 EEF1A2 EGFL6 EGR1 EHD4 EHMT1 EIF2AK4 EIF3J ELAVL2 ELL3 EMC4 EMC7 ENTPD2 ENTPD8 ENTR1 EPB42 ERI2 ETNK2 EXD1 EXD3 EZH2 FANCB FBXW11 FBXW5 FCHSD1 FMN1 FNDC11 FRMD5 FRMPD4 FSIP1 FUT7 GANC GATM GID8 GJD2 GLRA2 GMEB2 GOLM2 GP2 GPM6B GPR143 GPR176 GREM1 GRIN1 GRPR GYG2 HACL2 HCCS HELZ2 HSDL2 HUWE1 HYPK IL12RB1 INIP INO80 INPP5E JMJD7 KCNN1 KCNQ2 KIAA1958 KNL1 LCMT2 LCN15 LCN8 LCNL1 LPCAT4 LRCOL1 LRRC26 LRRC57 LYRM1 LZTR1 MAMDC4 MAN1B1 MAP1A MAPDA MAPKBP1 MBD1 MEIS2 MID1 MLLT1 MOSPD2 MRGBP MRPL41 MSL3 MTCL2 MTMR3 MXRA5 MYT1 NAPA NDOR1 NDUFAF1 NEK6 NELFB NEURL1B NHS NKAIN4 NOD1 NOP10 NOTCH3 NOXA1 NPBWR2 NPDC1 NPFF NR5A1 NRARP NSMF NTSR1 NUSAP1 OFD1 OIP5 OPHN1 OPRL1 OR11H4 OR11H6 OR1I1 OR4K1 OR4K13 OR4K14 OR4K15 OR4K2 OR4K5 OR4L1 OR4Q2 OR4Q3 OSBP2 OSGEP PALM2AKAP2 PARP2 PATL2 PAXX PCMTD2 PDGFA PDIA3 PDILT PDZD11 PHPT1 PIGA PIP4P1 PIR PLA2G4D PLA2G4F PLAA PLCB2 PMPCA PNPLA7 PPA1 PPDPF PPEF1 PPIP5K1 PPP1R14D PPP1R16A PRKG1 PRKX PRPF6 PSD2 PTBP3 PTGDS PTGR1 PTK6 PUDP RABL6 RAD51 RAI2 RASGRP1 RBBP7 RBFOX3 RBM19 REPS2 RFX2 RGS19 RMDN3 RNF208 RNF224 RPAP1 RPUSD2 RS1 RTEL1 RYR3 S100G SAMD10 SAPCD2 SCG5 SCML2 SERINC4 SGCE SHF SHROOM2 SIN3A SLC12A6 SLC17A9 SLC1A6 SLC28A2 SLC2A4RG SLC30A4 SLC34A3 SLC46A2 SLC5A1 SLCO4A1 SNAP23 SNX30 SORD SOX18 SPG11 SPINT1 SPRED1 SPTBN5 SRMS SRP14 STK10 STMN3 STRC STS SUSD1 SYAP1 SYDE1 TAF4B TBL1Y TCEA2 TCEANC TCFL5 TCN2 TEKTL1 TEP1 TGM5 TGM7 THAP7 THBS1 THUMPD1 TLR7 TLR8 TMCO5A TMEM203 TMEM62 TMEM87A TOPORS TOR4A TP53BP1 TPRN TRAF2 TRIM2 TRIM69 TSLIG3B TTBK2 TTC28 TTC5 TTLL11 TUBB4B TUBGCP4 TXLNG TYRO3 UAP1L1 UBR1 UCKL1 UGCG UMOD VEGFD VPS18 VPS39 WDR76 XG XYLT1 YTHDF1 ZBED1 ZBTB46 ZFYVE19 ZGPAT ZMYND19 ZNF106 ZNF512B ZSCAN29

Column: mmc5.xlsx-hemizygous_LOF-Unnamed_7
Caption: See also Tables S2, S3, and **S4**  Table S4, Related to Figures 2 and 4
Genes (367): A1CF AASS ABRAXAS2 ACE2 ACOT7 ACSBG1 ACTRT3 ADAM12 ADAMTS7 ADARB2 ADCY2 ADGRG2 AGBL3 AIFM2 AJAP1 AKAP17A AKR1D1 ALOX5 ANK3 ANOS1 ARHGAP6 ARID5B ARL5B ARSD ARSF ARSH ARSL ASB11 ASB15 ASMT ATAD1 ATXN7L1 BAK1 BCAP29 BCCIP BCL10 BICC1 BMPR1A BPGM BRD7 C10orf90 C1orf174 CA5B CABCOCO1 CACNB2 CADPS2 CAMTA1 CAPZA2 CAV1 CAV2 CCAR1 CCDC27 CCDC6 CCN1 CCSER2 CD36 CD99 CDHR3 CDK1 CDKL5 CEP104 CFAP210 CHCHD3 CHD5 CHRM2 CHRNA3 CHRNA5 CHRNB4 CHUK CIB2 CLCN4 CLTRN CNOT4 CNPY1 COL13A1 COX6A1 CPED1 CRABP1 CREB3L2 CRTC3 CTPS2 CTTNBP2 CYREN DDAH1 DDX21 DDX50 DFFB DGKI DHX32 DIP2C DKK1 DLD DNA2 DNAJA4 DNAJB9 DNAJC12 DNAJC2 DNAJC8 DOCK1 DPP6 DUS4L DYNC2I1 ECHS1 EDRF1 EFCAB10 EGFL6 EGR2 ELAPOR2 ELAVL4 ERLIN1 ESPN ESYT2 ETFA EXOC4 FAF1 FAM13C FAM180A FAM185A FAM241B FANCB FANK1 FBXL13 FBXO22 FEZF1 FGGY FGL2 FOXP2 FRMPD4 FUOM GABRG1 GAS2 GLRA2 GLRX3 GNAI1 GPM6B GPR143 GPR153 GPR22 GPR37 GPR85 GRM3 GRM4 GRM8 GRPR GTPBP4 GYG2 HBP1 HCCS HERC4 HMG20A HNRNPH3 HTR5A HYAL4 HYKK ICMT IDH3A IDI2 IFRD1 ING3 INSIG1 INSYN2A IPMK IQGAP1 IQUB ISL2 ITPR3 JMJD1C KCNAB2 KIFBP KMT2E LAMB1 LAMB4 LARP4B LDB3 LINGO1 LMBR1 LMOD2 LRGUK LRRC17 LRRC20 LRRC47 LRRN3 LRRTM3 LSM8 LSMEM1 LURAP1L MACROH2A2 MAGIX MAP9 MARCHF8 MARCO MDFIC MET MFF MID1 MKI67 MLC1 MLLT10 MMP21 MMRN2 MNX1 MORF4L2 MORN1 MOSPD2 MSL3 MTPN MXRA5 MYPN NCAPG2 NDUFA5 NEBL NEUROG3 NHS NODAL NPHP4 NRBF2 NRCAM NSUN6 NUP205 ODF2L OFD1 OLFML2B OPN4 OR6F1 ORC5 PALD1 PANK4 PAOX PAPSS2 PAXIP1 PBLD PCDH15 PEAK1 PEX10 PHF21A PHOSPHO2 PHTF2 PHYHIPL PIGA PIK3CG PIR PLCH2 PLEKHG5 PLXDC2 PLXNA4 PMPCB PNPLA8 POT1 PPA1 PPEF1 PPIG PPP1R3E PRF1 PRKAR2B PRKG1 PRKX PRR21 PSMA4 PSMC2 PSTPIP1 PTEN PTN PTPN12 PTPRZ1 PUDP PUS7 RAI2 RBBP7 RBM33 RCN2 RELN REPS2 RER1 RHOBTB1 RINT1 RNF13 RNF133 RNF148 RNF207 RNF32 RPL22 RS1 RSBN1L RTKN2 RUFY2 S100G SAMTOR SAR1A SCAPER SCML2 SCN3A SEMA3C SEMA3D SEMA3E SGCZ SGMS1 SH2D7 SHH SHROOM2 SIRT1 SKIC8 SKIDA1 SLC13A1 SLC13A4 SLC26A3 SLC26A4 SLC26A5 SLC35B4 SMUG1 SNCG SPAM1 SRGN SRPK2 ST7 STOX1 STRA8 STS SUPV3L1 SYAP1 SYPL1 TAF2 TBL1Y TCEANC TES TET1 TEX36 TFAM TFEC THAP5 TLR7 TLR8 TMEM140 TMEM168 TMEM26 TMEM266 TMEM60 TNFRSF25 TPRG1L TSPAN12 TSPAN3 TXLNG TYRP1 UBE2D1 UBE2Q2 UBE3C UROS VEGFD VIPR2 VPS26A WAPL WASL WDR37 WDR91 WNT16 WNT2 WNT8B WRAP73 WWC3 XG ZBED1 ZFAND4 ZMYND11 ZNF277 ZNF365 ZNF385B ZNF774 ZRANB1

Column: mmc5.xlsx-hemizygous_LOF-Unnamed_10
Caption: See also Tables S2, S3, and **S4**  Table S4, Related to Figures 2 and 4
Genes (369): A1CF AASS ABRAXAS2 ACE2 ACOT7 ACSBG1 ACTRT3 ADAM12 ADAMTS7 ADARB2 ADCY2 ADGRG2 AGBL3 AIFM2 AJAP1 AKAP17A AKR1D1 ALOX5 ANK3 ANOS1 ARHGAP6 ARID5B ARL5B ARSD ARSF ARSH ARSL ASB11 ASB15 ASMT ATAD1 ATXN7L1 BAK1 BCAP29 BCCIP BCL10 BICC1 BMPR1A BPGM BRD7 C10orf90 C1orf174 CA5B CABCOCO1 CACNB2 CADPS2 CAMTA1 CAPZA2 CAV1 CAV2 CCAR1 CCDC27 CCDC6 CCN1 CCND1 CCSER2 CD36 CD99 CDHR3 CDK1 CDKL5 CEP104 CFAP210 CHCHD3 CHD5 CHRM2 CHRNA3 CHRNA5 CHRNB4 CHUK CIB2 CLCN4 CLTRN CNOT4 CNPY1 COL13A1 COX6A1 CPED1 CRABP1 CREB3L2 CRTC3 CTPS2 CTTNBP2 CYREN DDAH1 DDX21 DDX50 DFFB DGKI DHX32 DIP2C DKK1 DLD DNA2 DNAJA4 DNAJB9 DNAJC12 DNAJC2 DNAJC8 DOCK1 DPP6 DUS4L DYNC2I1 ECHS1 EDRF1 EFCAB10 EGFL6 EGR2 ELAPOR2 ELAVL4 ERLIN1 ESPN ESYT2 ETFA EXOC4 FAF1 FAM13C FAM180A FAM185A FAM241B FANCB FANK1 FBXL13 FBXO22 FEZF1 FGGY FGL2 FOXP2 FRMPD4 FUOM GABRG1 GAS2 GBA2 GGT6 GLRA2 GLRX3 GNAI1 GPM6B GPR143 GPR153 GPR22 GPR37 GPR85 GRM3 GRM4 GRM8 GRPR GTPBP4 GYG2 HBP1 HCCS HERC4 HINT2 HMG20A HNRNPH3 HS3ST2 HTR5A HYAL4 HYKK ICMT IDH3A IDI2 IFRD1 ING3 INSIG1 INSYN2A IPMK IQGAP1 IQUB ISL2 ITPR3 JMJD1C KCNAB2 KCNK6 KIFBP KMT2E LAMB1 LAMB4 LARP4B LDB3 LINGO1 LMBR1 LMOD2 LRGUK LRRC17 LRRC20 LRRC47 LRRN3 LRRTM3 LSM8 LSMEM1 LURAP1L MACROH2A2 MAGIX MAP9 MARCHF8 MARCO MDFIC MET MFF MID1 MKI67 MLC1 MLLT10 MMP21 MMRN2 MNX1 MORF4L2 MOSPD2 MSL3 MTPN MXRA5 MYPN NCAPG2 NDUFA5 NEBL NEUROG3 NHS NODAL NPHP4 NPR2 NRBF2 NRCAM NSUN6 NUP205 ODF2L OFD1 OLFML2B OPN4 OR6F1 ORC5 PALD1 PAOX PAPSS2 PAXIP1 PBLD PCDH15 PEAK1 PHF21A PHOSPHO2 PHTF2 PHYHIPL PIGA PIK3CG PIR PLEKHG5 PLXDC2 PLXNA4 PMPCB PNPLA8 POT1 PPA1 PPEF1 PPIG PPP1R3E PRF1 PRKAR2B PRKG1 PRKX PRR21 PSMA4 PSMC2 PSTPIP1 PTEN PTN PTPN12 PTPRZ1 PUDP PUS7 RAI2 RBBP7 RBM33 RCN2 RELN REPS2 RGP1 RHOBTB1 RINT1 RNF13 RNF133 RNF148 RNF207 RNF32 RPL22 RS1 RSBN1L RTKN2 RUFY2 S100G SAMTOR SAR1A SCAPER SCML2 SCN3A SEMA3C SEMA3D SEMA3E SGCZ SGMS1 SH2D7 SHH SHROOM2 SIRT1 SKIC8 SKIDA1 SLC13A1 SLC13A4 SLC26A3 SLC26A4 SLC26A5 SLC35B4 SMUG1 SNCG SPAM1 SRGN SRPK2 ST7 STOX1 STRA8 STS SUPV3L1 SYAP1 SYPL1 TAF2 TBL1Y TCEANC TES TET1 TEX36 TFAM TFEC THAP5 TLR7 TLR8 TMEM140 TMEM168 TMEM26 TMEM266 TMEM60 TMEM8B TNFRSF25 TSPAN12 TSPAN3 TXLNG TYRP1 UBE2D1 UBE2Q2 UBE3C UROS VEGFD VIPR2 VPS26A WAPL WASL WDR37 WDR91 WNT16 WNT2 WNT8B WWC3 XG ZBED1 ZFAND4 ZMYND11 ZNF277 ZNF365 ZNF385B ZNF774 ZRANB1
